Paper: PMC8042271 (part 4 of 8)
Source: Rummagene, which extracts columns of genes from supplementary tables. Genes are given as human symbols even where the study used another organism, and not in the table's order.

Column: Table_1.xlsx-AT2_IPFvSSC-Unnamed_0
Caption: Click here for additional data file
Genes (2258): A1BG A2M AARD AASDH AASS ABCA1 ABCA5 ABCA7 ABCB7 ABCC3 ABCC4 ABHD11 ABHD18 ABHD3 ABI1 ABL1 ABO ABT1 ACADL ACADSB ACAT1 ACBD5 ACCS ACIN1 ACOXL ACSS1 ACSS3 ACTL6A ACTMAP ACTN1 ACTN4 ACTR3C ACTR6 ADAMTS1 ADCY6 ADCY9 ADD3 ADGRA3 ADGRF1 ADGRV1 ADIRF ADK ADNP ADRB2 AEBP2 AEN AFF1 AFF3 AGAP1 AGER AGL AGO1 AGO4 AGPS AGRN AGTPBP1 AIF1 AIMP2 AK1 AKAP10 AKAP11 AKAP8L AKIP1 AKIRIN1 AKR1A1 ALCAM ALDH3A2 ALDH5A1 ALDH6A1 ALDOA ALKAL2 ALKBH2 ALOX5AP ALPK1 ALPL AMFR AMMECR1 ANAPC1 ANAPC5 ANG ANKH ANKIB1 ANKRA2 ANKRD13A ANKRD26 ANKRD28 ANKRD29 ANKRD37 ANKRD44 ANKRD50 ANKRD54 ANKRD9 ANKS1A ANO10 ANTXR1 ANTXR2 AOPEP AP1AR AP1G2 AP2A1 AP2A2 AP3B1 AP3S1 APBB2 APEH APOC1 APOE APOH APOL1 APOL2 APOL6 APPBP2 APTX AQP1 ARB2A AREG ARF3 ARF5 ARFGEF1 ARFGEF2 ARFGEF3 ARFIP2 ARGLU1 ARHGAP12 ARHGAP21 ARHGAP31 ARHGAP32 ARHGAP5 ARHGDIA ARHGEF1 ARHGEF12 ARHGEF3 ARHGEF38 ARHGEF7 ARID2 ARID3A ARID4A ARID4B ARL14EP ARL4A ARL4C ARL4D ARL5A ARL5B ARL6IP6 ARL8A ARMC7 ARNT ARPC4 ARRB1 ARRB2 ARRDC3 ASB8 ASCC2 ASH2L ASMTL ASPH ASPSCR1 ASXL2 ATAD3A ATF1 ATF5 ATF7IP ATG10 ATG101 ATG13 ATG2B ATL2 ATM ATMIN ATN1 ATOSA ATP11B ATP13A1 ATP13A4 ATP2B1 ATP2B4 ATP2C2 ATP6V0A1 ATP6V0E2 ATP6V1B2 ATP6V1C1 ATP8B1 ATP9B ATRX ATXN1 ATXN3 AUH AXIN2 AZGP1 B3GNT5 B4GALT7 BACE2 BACH1 BAG4 BANK1 BAZ2B BBC3 BCAP29 BCKDHB BCL10 BCL2L11 BCL6 BCL7B BCLAF1 BCOR BDH1 BDP1 BECN1 BET1 BEX5 BHLHE40 BICD2 BICDL2 BIRC2 BIRC3 BIRC6 BLCAP BLMH BLTP1 BLTP2 BLTP3B BMP1 BMP2 BMP3 BMPR1A BMS1 BNIP1 BNIP3 BPNT2 BRAF BRAP BRD1 BRD8 BRI3BP BROX BRWD1 BRWD3 BSPRY BTBD1 C12orf75 C14orf132 C15orf40 C18orf32 C19orf25 C19orf53 C1GALT1 C1QA C1QB C1QC C1R C1S C1orf116 C1orf122 C1orf174 C1orf198 C2orf69 C3orf38 C5orf63 C6orf120 C6orf47 C8orf34 CA11 CA2 CACFD1 CACHD1 CACNA1D CACNB4 CADPS2 CALCOCO1 CALD1 CALR CAMK1D CAMK2G CAMSAP3 CAP1 CAPG CAPN7 CAPRIN2 CARD16 CARM1 CARMIL1 CARS1 CASP1 CASP10 CASP4 CASP7 CASP8AP2 CAST CAV1 CBX3 CBX5 CC2D1A CCDC126 CCDC137 CCDC14 CCDC141 CCDC167 CCDC174 CCDC32 CCDC50 CCDC66 CCDC82 CCDC85B CCDC88A CCDC88C CCDC93 CCL18 CCL2 CCL20 CCL4 CCM2 CCN2 CCND1 CCNH CCNK CCNT2 CCRL2 CCZ1B CD151 CD24 CD2AP CD302 CD320 CD36 CD52 CD68 CD82 CDC16 CDC27 CDC34 CDC42BPB CDC42EP3 CDC50B CDC5L CDC73 CDH3 CDK10 CDK11B CDK13 CDK2AP2 CDK5RAP2 CDK5RAP3 CDK9 CDKL2 CDKN1A CDKN2AIP CEACAM6 CEBPG CELSR1 CEMIP2 CENATAC CENPB CENPC CEP170 CEP290 CEP350 CEP57 CEP63 CEP95 CERS4 CERS6 CERT1 CES1 CES2 CFD CFH CFL2 CFLAR CGNL1 CH25H CHCHD7 CHD1 CHD2 CHD6 CHD8 CHD9 CHERP CHFR CHI3L1 CHI3L2 CHIA CHIC2 CHKA CHORDC1 CHPF CHRDL2 CHST11 CHST12 CHST15 CHSY1 CHUK CIAO1 CIAO2A CIC CIMAP3 CISD2 CIT CKAP4 CKLF CLASP1 CLASP2 CLCN5 CLCN6 CLDN1 CLDN18 CLDN4 CLEC16A CLIC2 CLINT1 CLK1 CLK3 CLK4 CLOCK CLPTM1L CLSTN3 CLU CMBL CMIP CMTR2 CNOT10 CNOT11 CNOT8 CNST CNTLN COA4 COA6 COBLL1 COIL COL1A1 COL27A1 COL4A3 COL4A4 COL8A1 COMMD2 COMTD1 COPG1 COPRS COQ4 COQ8A COX11 COX16 CPD CPEB2 CPLANE1 CPM CPNE2 CPNE3 CPSF2 CPSF6 CRB3 CRCP CREB1 CREB3L2 CREBZF CREG1 CRIP2 CRTAC1 CRY1 CRYBG3 CRYM CRYZ CSF3R CSGALNACT2 CSKMT CSNK1G3 CSNK2A2 CSRNP1 CSTPP1 CTBP1 CTCF CTDNEP1 CTNNBIP1 CTSE CTSS CTSZ CUEDC1 CUL5 CWC22 CWF19L2 CXCL1 CXCL14 CXCL2 CXCL8 CXCR4 CXXC1 CXXC5 CYB561 CYB561D2 CYBA CYCS CYP1B1 CYP20A1 CYP2U1 CYP4X1 CYRIB CYTH2 D2HGDH DAAM1 DAAM2 DAB2 DAGLB DAPK1 DAPK2 DARS1 DBI DBT DCAF12 DCAF13 DCAF6 DCAF8 DCP2 DCTD DCTN5 DCTPP1 DCUN1D1 DDB1 DDB2 DDIT3 DDX18 DDX21 DDX39B DDX3Y DDX50 DDX52 DECR2 DENND1B DENND3 DESI2 DGAT2 DHCR24 DHFR DHX16 DHX32 DHX36 DHX38 DHX40 DICER1 DIP2B DLC1 DLG1 DLG2 DLG3 DMAC2L DMAP1 DMBT1 DMD DMTF1 DMTN DNAH5 DNAJB11 DNAJB12 DNAJB4 DNAJB9 DNAJC19 DNAJC2 DNAJC25 DNAJC7 DNAL4 DNM3 DNTTIP2 DOCK1 DOCK5 DOCK8 DOHH DPP3 DPP8 DPY19L3 DSEL DSP DTYMK DUSP10 DUSP2 DUSP7 DUSP8 DVL3 DYNC2LI1 DYNLL1 DYNLT3 DYRK1A DYRK4 E2F3 E2F4 E2F6 EBNA1BP2 ECE1 ECHDC2 EDNRB EFNA5 EFNB2 EFTUD2 EGFL7 EGFR EGLN1 EHF EHMT1 EIF1AD EIF1AY EIF2AK2 EIF2AK3 EIF2B3 EIF2B4 EIF3J EIPR1 ELAPOR2 ELF1 ELF2 ELF3 ELL2 ELMOD2 ELP2 EMC8 EMD ENOSF1 ENTPD4 ENTR1 EP300 EPB41L5 EPG5 EPHA4 EPHB4 EPHX2 EPM2AIP1 EPRS1 EPS15 EPS8 EPS8L1 EPS8L2 ERAP1 ERAP2 ERBB2 ERBB4 ERC1 ERCC6 ERF ERGIC1 ERI1 ERI3 ERICH1 ERLIN1 ERLN ERN1 ERO1B ERP27 ERV3-1 ESCO1 ESYT3 ETAA1 ETFA ETNK1 ETS2 ETV3 ETV5 ETV6 ETV7 EXPH5 EXT1 EZH1 FABP4 FABP5 FADS2 FAIM FAM110A FAM111A FAM120A FAM13A FAM13B FAM184A FAM221A FAM234A FAM3B FAM50A FAM76A FAM76B FARP1 FARSB FASTKD5 FAXDC2 FBLN5 FBXL17 FBXL20 FBXL4 FBXO28 FBXO38 FBXO6 FCHO2 FCHSD2 FDXR FEM1A FEM1C FERMT2 FGA FGD6 FGF18 FGFR3 FGG FHDC1 FHIP1B FHOD1 FICD FILIP1L FITM2 FKBP11 FKBP14 FKBP5 FLOT2 FLRT3 FLVCR1 FMN1 FMNL2 FMO5 FMR1 FNBP1L FNBP4 FNIP1 FNIP2 FOSL2 FOXA1 FOXK2 FOXN3 FOXO3 FOXP2 FPGS FRA10AC1 FREM2 FRS2 FSAF1 FUCA2 FUNDC2 FXR1 G3BP2 G6PD GAA GAB1 GABARAP GABPA GABPB1 GADD45A GADD45B GAK GALM GALNT2 GALNT5 GALNT7 GANAB GAPVD1 GAS6 GASK1B GBP3 GCC2 GCFC2 GCH1 GCHFR GCNT2 GDAP2 GDF15 GFER GGNBP2 GGPS1 GKAP1 GKN2 GLB1 GLCCI1 GLMP GLOD4 GLS GMPPA GMPPB GNA13 GNAI1 GNAI2 GNL1 GNLY GNPAT GNPNAT1 GOLGA5 GOLGA8B GOLGB1 GOLPH3L GON4L GOSR1 GOT1 GPALPP1 GPAM GPANK1 GPATCH2L GPATCH4 GPBP1 GPC1 GPHN GPR107 GPR160 GPR68 GPRIN3 GRB14 GRB7 GRK2 GSAP GSK3A GSN GSS GSTM3 GSTO2 GTF2B GTF2E2 GTF3A GTF3C3 GTF3C4 GUCY1A1 GULP1 GXYLT1 H1-4 H2AC6 H4C3 HACD2 HACL1 HARS1 HAS3 HBB HBEGF HDAC3 HDAC7 HDIP1 HECTD1 HELZ HEMK1 HERC4 HERPUD1 HERPUD2 HGS HIBADH HID1 HIF1A HINT3 HIVEP1 HIVEP2 HKDC1 HLA-A HLA-B HLA-DPA1 HLA-DPB1 HLA-DQA1 HLA-DQB1 HM13 HMGB3 HMGXB3 HMGXB4 HNF1B HNMT HNRNPH2 HNRNPH3 HNRNPL HNRNPLL HNRNPU HOMER2 HOOK1 HOOK3 HP1BP3 HPCAL1 HPN HPS3 HRAS HSD17B6 HSD17B7 HSDL1 HSDL2 HSF2 HSPA13 HSPA1B HSPA5 HSPH1 HTRA1 HTRA2 HYOU1 ICE2 IFI16 IFI27 IFI27L1 IFI27L2 IFI6 IFIT5 IFITM2 IFITM3 IFNAR1 IFRD1 IFT22 IFT74 IFT80 IFT81 IFTAP IGF2R IGFBP6 IGFBP7 IK IKBIP IKBKG IKZF4 IKZF5 IL17RC IL18 IL20RA IL32 IL6R IL6ST ILF2 ILF3 IMMT IMP4 IMPA1 ING5 INIP INO80 INO80D INTS15 IPMK IPO5 IRAK1BP1 IRAK4 IREB2 IRF2BP2 IRF2BPL IRF4 IRF6 IRS2 IRX6 ISG15 ISG20L2 ISOC1 IST1 ITGA1 ITGA2 ITGA6 ITGAE ITGB3BP ITM2C ITPR2 ITPRID2 ITSN2 IWS1 JAK1 JKAMP JMJD1C JMY JOSD2 JPH1 JUNB KANSL1 KANSL1L KANSL3 KAT2B KAT5 KAT6B KAT7 KAT8 KATNBL1 KCND3 KCNJ2 KCNJ5 KCNJ8 KCTD9 KDELR3 KDF1 KDM1A KDM4B KDM4C KDM5D KDM7A KEAP1 KHDC4 KIAA0232 KIAA0408 KIAA0930 KIAA1217 KIAA1958 KIDINS220 KIF13B KIF1B KIF2A KIF3A KLC1 KLF13 KLF15 KLF2 KLF3 KLF9 KLHDC2 KLHL18 KLHL20 KLHL21 KLHL24 KLHL36 KLHL7 KLHL9 KMT2A KMT2C KMT2D KMT2E KMT5B KNDC1 KNSTRN KPNA2 KPNA3 KPNA5 KRABD5 KRCC1 KRIT1 KRT15 KRT18 KRT8 KYAT3 LACTB LAMC1 LAPTM5 LARP4B LARS1 LATS1 LBR LCOR LCORL LDOC1 LENG1 LGALS1 LGALS8 LIFR LIMD1 LIMK2 LIMS1 LLGL2 LLPH LMTK2 LONRF1 LONRF2 LONRF3 LPCAT2 LPL LRBA LRIF1 LRIG3 LRP2 LRP3 LRP5 LRP6 LRP8 LRPPRC LRRC36 LRRC59 LRRC75A LSM14A LSM7 LSMEM1 LSR LUC7L3 LY6E LYAR LYSMD2 LYST LZIC LZTS2 MACF1 MACROD1 MACROD2 MAD2L1BP MAFF MAGED1 MAGI1 MAGIX MAGOHB MAGT1 MAIP1 MALT1 MAN2A1 MAN2B2 MAN2C1 MANBA MANF MAP2K1 MAP3K1 MAP3K4 MAP4K3 MAP4K4 MAP4K5 MAPK13 MAPK14 MAPK6 MAPK8 MAPK9 MAPKAPK3 MAPKAPK5 MAPRE3 MARCO MARF1 MARK3 MARVELD2 MARVELD3 MAU2 MBD5 MCCC1 MCEE MCFD2 MCM3 MCM7 MCPH1 MCTP1 MDK MDM4 ME1 MECOM MED13L MED21 MED24 MED25 MED8 MEF2A MEGF6 MEGF9 MEPCE MESD MESP1 MET METTL1 METTL25B MFAP1 MFGE8 MGA MGAT1 MGAT2 MGAT4A MGMT MGP MGRN1 MIA2 MID1IP1 MIDEAS MIER1 MIF MINDY2 MIPOL1 MIS12 MIS18BP1 MIX23 MKLN1 MLEC MLF1 MLLT10 MLXIP MMP7 MMS19 MNAT1 MOGS MON1B MORC3 MOSMO MOSPD1 MOSPD2 MPPE1 MPV17L2 MREG MRPL12 MRPL23 MRPL24 MRPL30 MRPL33 MRPL39 MRPL49 MRPL52 MRPL58 MRPS12 MRPS14 MRPS18A MRPS25 MRTFB MRTO4 MSANTD4 MSH3 MSL1 MSL3 MSLN MSMO1 MSRB2 MT-ATP8 MT-ND3 MT-ND4L MT-ND5 MT-ND6 MT1E MT1F MT2A MTA3 MTDH MTERF2 MTHFD1L MTHFD2 MTIF2 MTMR6 MTSS1 MTUS1 MUC5B MUCL3 MYADM MYC MYH10 MYL9 MYNN MYO1G MYO5C MYO6 MYO9B MYSM1 MZF1 N4BP1 N4BP2 N4BP2L1 N4BP2L2 NAA10 NAA16 NAA60 NAB2 NABP1 NABP2 NADK2 NADSYN1 NAE1 NAGK NAP1L4 NAPRT NARF NAT14 NBAS NBPF14 NCBP2AS2 NCBP3 NCEH1 NCOA2 NCOA6 NCOR1 NDN NDRG1 NDUFAF2 NDUFAF8 NDUFS1 NDUFS5 NECAB1 NEDD9 NEO1 NF1 NFAT5 NFATC1 NFX1 NFYB NFYC NHERF1 NHLRC2 NHLRC3 NHSL2 NINL NIP7 NIPA2 NISCH NKAP NKTR NMB NME1 NME4 NOAZFP NOL11 NOP16 NOP56 NOP9 NOXO1 NPAT NPC1 NPDC1 NPEPL1 NPEPPS NPM3 NPR1 NPTN NR1D1 NR1D2 NR2C1 NR2C2 NR3C2 NRBF2 NRBP2 NRDC NSD1 NSD2 NSD3 NSF NSFL1C NSMF NSUN2 NSUN6 NT5DC2 NTN4 NUCB2 NUDT12 NUDT21 NUDT3 NUDT4 NUDT5 NUMA1 NUMB NUP214 NUP42 NUP50 NVL NXT2 OCLN ODF2L OGFOD1 OGFRL1 OLFM1 OLR1 OPA1 ORC2 ORM1 ORM2 OSBPL11 OSBPL1A OSBPL3 OSBPL6 OSBPL8 OSBPL9 OTULINL OXCT1 OXR1 P4HTM PACS2 PACSIN3 PAF1 PAFAH1B1 PAG1 PAICS PAK4 PALM3 PAM PANK3 PARL PARN PARP14 PARP4 PARVB PATL1 PAXBP1 PBX1 PCCA PCCB PCID2 PCIF1 PCLAF PCLO PCM1 PCMTD1 PCMTD2 PCNA PCNX1 PCSK1N PCSK2 PDCD2 PDCD4 PDE4D PDE7A PDE8B PDGFA PDIA4 PDLIM4 PDP2 PDRG1 PDS5A PDXK PEBP4 PECAM1 PEG10 PELO PER2 PER3 PEX10 PEX13 PEX19 PEX5 PFKL PFN1 PFN2 PGCKA1 PGM1 PGM2L1 PGM3 PGP PHACTR2 PHAX PHC3 PHF10 PHF12 PHF14 PHF2 PHF20 PHF20L1 PHF21A PHF23 PHF3 PHF6 PHIP PHKG1 PHKG2 PHLDA2 PHYHD1 PI4KB PIBF1 PICK1 PIGG PIGK PIGS PIH1D1 PIK3C2A PIK3C3 PIK3CA PIK3CB PIK3R1 PILRB PINK1 PIP4K2C PIR PKIG PKN2 PLA2G1B PLAAT4 PLAGL2 PLCG2 PLCXD1 PLEKHF2 PLEKHM1 PLIN2 PLIN5 PLOD3 PLP2 PLPBP PLPP5 PLRG1 PMF1 PML PMM1 PNISR PNMA2 PNP POC1B POLD3 POLE3 POLG2 POLK POLR2A POLR2B POLR3H POP7 PPFIBP1 PPIC PPIF PPIH PPIL1 PPIL2 PPIP5K2 PPL PPM1K PPM1N PPME1 PPP1R11 PPP1R12A PPP1R12B PPP1R12C PPP1R13B PPP1R15B PPP1R1C PPP1R21 PPP1R26 PPP1R35 PPP1R9A PPP2R2D PPP2R3C PPP2R5A PPP3CB PPP4R3B PPP5C PPP6R1 PPP6R2 PPT1 PRADC1 PRAF2 PRDM16 PREB PREPL PRKACA PRKAG2 PRKCI PRKCZ PRKG1 PRMT2 PRMT5 PROSER2 PRP4K PRPF18 PRPF19 PRPF3 PRPF40A PRPS1 PRR14L PRRC2B PRSS16 PSAT1 PSD3 PSEN1 PSMB9 PSMC3 PSMD5 PSMD7 PSME1 PSME2 PSMG4 PSORS1C1 PTBP3 PTEN PTGR1 PTP4A3 PTPA PTPN11 PTPN13 PTPN4 PTPRA PTPRE PTPRM PTPRN2 PTPRU PTRH1 PTRH2 PTTG1 PTTG1IP PUS1 PUS10 PVR PWP1 PWWP2A PWWP2B PYCARD PYCR1 QPRT QSER1 RAB31 RAB32 RAB3D RAB40B RAB4A RAB8B RABEP1 RABEPK RABGAP1 RABGAP1L RABGGTA RABL3 RAD50 RAI14 RALGAPA1 RANBP2 RAPGEF2 RAPGEF5 RAPH1 RASA2 RASSF3 RASSF6 RB1CC1 RBIS RBL2 RBM28 RBM6 RC3H1 RCAN2 RCC1 RCN1 RCOR1 RCOR3 RDH10 RDH11 REL RELCH REPS2 RESF1 RETREG1 REV1 REV3L RFX1 RGCC RGL3 RGS16 RHOB RHOD RHOT1 RHOU RHPN1 RICTOR RILP RIOK3 RIPK2 RLF RLIG1 RMC1 RMND5A RMP64 RND1 RNF103 RNF111 RNF13 RNF170 RNF180 RNF19A RNF19B RNF212 RNF217 RNF41 RNF8 RNMT RNPC3 RO60 ROCK2 RORA RORC ROS1 RP9 RPA1 RPA2 RPA3 RPGR RPIA RPL13A RPL36AL RPRD1A RPS19BP1 RPS27L RPS4X RPS4Y1 RPS6KA2 RPS6KA4 RPUSD3 RRAD RREB1 RRN3 RRP36 RRS1 RSBN1L RSF1 RSL1D1 RSRP1 RUFY1 RUFY2 RUFY3 RWDD2B RWDD4 RYK S100A10 S100P SACM1L SAE1 SAFB SAFB2 SAMD5 SAMHD1 SAP30L SAR1B SASH1 SATB1 SBNO2 SCAF11 SCAI SCARF1 SCD SCEL SCGB1A1 SCGB3A1 SCGB3A2 SCIN SCN9A SCNN1B SCPEP1 SCRIB SCRN2 SDCCAG8 SDF2L1 SEC13 SEC61A1 SEC61B SECISBP2 SECISBP2L SEH1L SELENOK SELENOM SELENOP SELENOS SELENOT SELENOW SEMA4A SENP7 SERP1 SERPINA1 SERPINB1 SERPIND1 SERPINF2 SERPING1 SESTD1 SETD2 SETD9 SF3A1 SF3A3 SF3B1 SF3B5 SFMBT1 SFN SFRP5 SFTPA1 SFTPA2 SFTPC SFXN4 SGMS1 SH2D3A SH3BGRL SH3BGRL2 SH3GL1 SH3PXD2A SHANK2 SHC1 SHISA4 SHISA5 SHMT2 SHOC2 SHROOM1 SHTN1 SIPA1 SIRT1 SKAP2 SKIC3 SKIL SLAIN2 SLC12A6 SLC12A7 SLC12A9 SLC16A10 SLC16A7 SLC22A23 SLC22A3 SLC25A16 SLC25A17 SLC25A24 SLC25A32 SLC25A36 SLC25A37 SLC25A38 SLC25A43 SLC25A44 SLC26A9 SLC27A3 SLC27A5 SLC29A1 SLC2A11 SLC2A13 SLC2A4RG SLC2A8 SLC30A1 SLC35A2 SLC35B1 SLC35F5 SLC35F6 SLC37A1 SLC37A3 SLC39A11 SLC39A4 SLC39A6 SLC44A2 SLC44A3 SLC48A1 SLC4A1AP SLC5A3 SLC5A8 SLC67A1 SLC6A6 SLC7A2 SLC7A6 SLC7A8 SLCO4C1 SLFN5 SLK SLMAP SLPI SLTM SMAD4 SMAP2 SMARCA5 SMARCD3 SMARCE1 SMC3 SMC4 SMC5 SMC6 SMCHD1 SMCO4 SMG1 SMG5 SMIM1 SMIM12 SMIM15 SMIM22 SMIM3 SMNDC1 SMPD1 SMPDL3B SMU1 SMURF1 SMYD3 SMYD4 SNAPC1 SNAPC5 SNRNP35 SNRPD1 SNTB2 SNX13 SNX14 SNX16 SNX25 SNX7 SOCS3 SOCS4 SORL1 SOS2 SP1 SP110 SP3 SPAG7 SPAG9 SPARC SPATA20 SPIDR SPINK5 SPIRE1 SPR SPRY1 SPRY2 SPRY4 SPRYD3 SPSB2 SPSB3 SPTBN1 SPTLC2 SPTLC3 SPTY2D1 SRM SRP19 SRPK1 SRPRB SRSF10 SSBP3 SSBP4 SSH1 SSR4 ST3GAL6 ST6GAL1 ST6GALNAC1 STAG2 STAM2 STAT1 STIM2 STING1 STK16 STK17A STK17B STK3 STK38L STK39 STK4 STOML1 STRADB STRBP STRIP1 STRN STRN3 STX12 STX17 STX19 STX6 STX7 STX8 STXBP3 STYXL1 SUCLA2 SUCLG2 SUGP2 SULT1C2 SUMF1 SUPT20H SURF1 SURF6 SUSD2 SYK SYNE1 SYNE2 SYNPO SYT17 SYVN1 TACC2 TAF11 TAF1B TAF1C TAF2 TAF5L TAF8 TAGLN TAGLN2 TANC1 TAOK1 TAP2 TARS3 TASOR TASOR2 TBC1D1 TBC1D2 TBC1D2B TBC1D8B TBC1D9 TBC1D9B TBCB TBCC TBCEL TBCK TBK1 TBL1XR1 TC2N TCAIM TCEA1 TCEAL1 TCEAL2 TCERG1 TCF12 TCF7L1 TCIM TCN2 TCTN1 TDP2 TDRD3 TEAD4 TEF TENT2 TENT4A TENT4B TENT5A TENT5C TES TESC TET2 TEX2 TFB1M TFCP2L1 TFDP2 TFEB TGFB1I1 TGFBR2 TGM2 THAP1 THAP11 THAP2 THAP6 THBD THBS1 THG1L THUMPD2 TIAL1 TIGAR TIMM17A TIMM29 TIMM44 TIMM50 TIMM8A TIPARP TJP1 TJP3 TLCD4 TLE2 TLE4 TLK1 TLK2 TMCC1 TMED7 TMED8 TMED9 TMEM106B TMEM106C TMEM116 TMEM123 TMEM125 TMEM128 TMEM139 TMEM161B TMEM178A TMEM213 TMEM222 TMEM268 TMEM33 TMEM37 TMEM39A TMEM41B TMEM42 TMEM91 TMEM92 TMPO TMTC2 TMTC3 TMX2 TNC TNFAIP8 TNFRSF19 TNFSF14 TNFSF15 TNKS TNNC1 TNPO3 TNRC6B TNRC6C TOB2 TOGARAM1 TOM1L2 TOMM22 TOMM34 TOMM40 TOP2B TOR1AIP2 TOR3A TP53 TP53BP2 TPM1 TPP2 TPRN TRA2A TRAK2 TRAP1 TRAPPC11 TRAPPC2 TRAPPC4 TRAPPC6B TRIAP1 TRIM22 TRIM24 TRIM37 TRIM4 TRIM69 TRIO TRIP11 TRIP12 TRMT11 TRMT1L TRMT61A TRNAU1AP TRRAP TSC2 TSC22D2 TSC22D3 TSC22D4 TSEN15 TSLIG2 TSLIG3B TSPAN12 TSPAN6 TSPAN7 TSPYL2 TSTD2 TTC14 TTC21B TTC28 TTC32 TTC39B TTC9 TTC9C TTN TUBG1 TULP4 TUSC2 TUT4 TWIST2 TXNDC12 TXNL4B TXNRD2 TYROBP U2SURP UAP1 UBA6 UBA7 UBAP1 UBAP2L UBE2D4 UBE2H UBE2W UBFD1 UBIAD1 UBL3 UBL4A UBLCP1 UBN1 UBN2 UBP1 UBR4 UBR5 UBTD2 UBXN2B UBXN4 UBXN8 UCK1 UCP2 ULK2 ULK3 UMAD1 UNC13B UNC50 UQCC1 UQCRQ UROS USP12 USP13 USP14 USP15 USP25 USP3 USP32 USP34 USP36 USP38 USP39 USP42 USP44 USP47 USP53 USP54 USP8 USP9Y UTP23 UTY UVRAG UVSSA VAMP4 VAMP5 VAMP7 VCF1 VCF2 VDR VEPH1 VEZF1 VIRMA VLDLR VMA22 VMP1 VPS13A VPS13C VPS13D VPS25 VPS35L VPS37A VPS4B VPS53 VRK2 VRK3 VSTM4 VTA1 VWA5A WARS1 WASHC1 WASHC3 WBP11 WDFY3 WDR11 WDR33 WDR41 WDR70 WDR77 WDR81 WEE1 WIF1 WIPI1 WSB1 WTIP WWC2 WWP1 WWTR1 XPO1 XPR1 XRN1 YBEY YES1 YIPF1 YJU2B YKT6 YOD1 YTHDC2 YTHDF1 ZBED1 ZBED3 ZBTB10 ZBTB11 ZBTB18 ZBTB21 ZBTB24 ZBTB38 ZBTB44 ZC3H12C ZC3H4 ZC3H6 ZC3H7A ZCCHC14 ZCCHC2 ZCCHC3 ZDHHC13 ZDHHC20 ZDHHC3 ZFAND5 ZFC3H1 ZFHX3 ZFP36 ZFYVE16 ZMAT1 ZMPSTE24 ZMYM2 ZMYM4 ZMYM5 ZMYND8 ZNF117 ZNF226 ZNF254 ZNF277 ZNF292 ZNF331 ZNF33A ZNF354A ZNF385B ZNF394 ZNF428 ZNF429 ZNF431 ZNF44 ZNF451 ZNF480 ZNF511 ZNF516 ZNF518A ZNF593 ZNF609 ZNF638 ZNF654 ZNF682 ZNF704 ZNF721 ZNF791 ZNF800 ZNF84 ZNF91 ZNFX1 ZNRF2 ZPR1 ZYG11B
